Gene lists read by software from the paper's tables and supplementary files (Rummagene). Names were converted to human gene symbols, whatever the organism studied; row order is not kept.

Genes (14): BBS9, C12orf57, C2, C3, C4A, C5, C6, C7, C9, NUCLEOLIN, PLAC8, POLR3H, SUPT20H, TBL1XR1
Column: spectrum.01581-26-s0001.xlsx-Genomic_Features_sero-Isolate; spectrum.01581-26-s0001.xlsx-Virulence_Genes-Isolate; spectrum.01581-26-s0001.xlsx-ARGs-Sample; spectrum.01581-26-s0001.xlsx-Insertion_Sequence_Elements-Isolate; spectrum.01581-26-s0001.xlsx-Prophage-Sample; and 4 more

Paper: PMC13689396
